Paper: PMC9364862 (part 1 of 4)
Gene lists read by software from the paper's tables and supplementary files (Rummagene). Names were converted to human gene symbols, whatever the organism studied; row order is not kept.

Column: 41586_2022_5060_MOESM17_ESM.xlsx-Capillary_Endo-gene
Genes (255): SEC14L1, MGLL, LY6E, IFI27, NAV1, FLT1, KIAA1217, SPRED2, TXNIP, MEF2A, IGFBP2, ATF7IP2, CAPN2, SLCO4A1, SPARCL1, BTNL9, ABLIM1, FOXN3, NEO1, PLCB1, NHERF2, CDC42EP4, GIMAP7, SORBS1, ADAMTSL3, COL25A1, MEOX2, KLF12, LGALS1, GYPC, PPFIBP1, LRRC8C, GBE1, CA8, MT2A, GPIHBP1, EBF3, GFOD1, ZNF366, ST8SIA4, MLEC, EGFR, EPB41L2, RAPGEF1, LNX1, LCN6, PLAGL1, TMEM204, F8, SYCP2L, ITPKB, OSBPL1A, RGS5, KDR, LGALS3, DGKE, SLC9C1, PRAG1, RNF144A, SH2D3C, CLIC5, AFDN, CAV1, SYNE2, RB1, ARHGAP29, KCNB1, SOX7, MCF2L, CRYAB, WT1, TACC1, ENG, CA4, STXBP6, CDK6, RFTN1, GALNT18, C1orf21, GRB10, CDH13, DISP1, CALM1, UACA, SMTN, SOX18, PDGFB, LIMS2, AQP1, IFT140, NES, ESYT2, ID2, XAF1, CLEC14A, TMEM88, FMO2, PITPNM2, ANO2, WARS1, CD34, RASGRF2, CORO2B, TIMP3, ID1, CDH23, PIK3R3, CYYR1, ITGA6, LPAR6, HLA-A, MCC, DGKH, KANK3, PPARG, ITGB5, TMEM150C, SV2B, SPAAR, TPM1, MAP3K6, CHSY3, ABLIM3, GPHN, WNK1, STX3, TNNI3, GNG11, LSS, FCN3, PHACTR2, RGCC, DTNA, PLCL2, TMEM163, CPAMD8, FRYL, F2RL3, IQSEC1, BST2, L3MBTL4, TTN, HLA-C, ANXA3, IL32, CD82, CCNY, MPPED2, ITM2A, GRIK2, MB, APOLD1, RYR2, CFAP161, RASAL2, ZSCAN31, TMSB10, FABP4, CPED1, MYH7, CD36, RNASE1, HLA-E, DYNC2I1, SORBS3, CDKN1C, EML1, TSPAN14, FABP5, RBP7, YES1, LEPROTL1, CD74, ITGA1, PKD1L1, ADGRF5, DACH1, CARHSP1, CD58, MGAT1, PRKD1, CMTM8, DENND3, KLF2, PEAK1, TBX3, KLHL5, GIMAP5, ID3, TCF15, NEURL1B, ZBTB46, TSPAN13, KITLG, DENND2A, EDNRB, TNNT3, CD200, DSCAML1, ATOH8, VWF, TCF4, FGF12, SGK1, SYN3, HIF3A, CD300LG, CCDC68, SYNE1, NDNF, AUTS2, TPST1, ICAM2, TNFSF10, PXDN, NDUFA12, HES1, CYP4B1, SPTBN1, CCDC85A, IFITM2, CTNNBIP1, NRP1, IP6K2, IFITM3, MYL2, HLA-DRB1, A2M, GNAI1, ARHGEF15, NEDD9, SLC25A21, NCOA3, TCAP, FAM107A, HLA-B, CHODL, TCIM, PPP3CC, B2M, RIN3, TBCD, HECW2, KIAA1549, CABP1, RAPGEF2, EEPD1, MFSD6, RIN2, CLDN5, BAIAP2L1, SLC14A1, LPL, FRMD3, NCALD

Column: 41586_2022_5060_MOESM17_ESM.xlsx-Venous_Endo-gene
Genes (339): RASA4, ASAP3, MBNL1, MYO1B, TLL1, SMAD1, CEP112, RNF115, STEAP1B, PALD1, PDE2A, LMCD1, MAOA, KSR1, UGGT2, CRACDL, GPATCH2, MEOX1, SLC35D4, STC1, RAB27A, HDAC9, HYAL2, ZBTB7C, ODF2L, ATP11C, AHR, MYO5A, CIITA, ITPKC, TMEM255B, ACACB, KLHL2, DISC1, ENDOD1, SHROOM2, DOCK4, TRERF1, SH3RF3, RAPH1, THSD7A, LYST, PLEKHA7, MGAT4A, NKTR, TPK1, RFX2, FOXO1, RDH10, NALF1, EMP1, RGS12, DIPK2B, MYO5C, NFATC2, HIPK3, IGFBP4, PKD2, MSRB3, TMEM273, FRMD4B, EPB41L3, BMPR2, DPYSL3, PLEKHG1, ABCC4, RABGAP1L, CPLX1, EHD4, SLC4A7, CPXM2, NEURL1B, IL15, IL6ST, TLN2, EHBP1L1, KLHL3, GPCPD1, PNN, PGM5, DYNLT5, SRPK2, OSBPL5, MDN1, VEZT, ATP2B1, PKP4, MYOF, PBX1, BMP6, SNTB1, CTNNB1, PELI2, PRKCH, FLRT2, COL8A1, INSR, GNA14, ITGA5, DAAM1, SPNS2, MTSS1, CC2D2B, LMBR1, RGS6, GSE1, FCHO2, MACF1, ANO2, RAPGEF4, DLC1, SEMA6A, TNFRSF1A, LRRFIP1, TRIO, RORA, PRSS23, TPD52L1, BDP1, ADGRG6, IGFBP7, FANCL, RELL1, SNED1, ARRB1, PARD3, TNXB, CACHD1, IFT88, TGFBR2, SNTG2, HEG1, ATP8B1, GULP1, MED13L, UHRF2, ADAMTS1, MAP3K8, PDLIM1, PLVAP, PTPRE, NR2F2, PLXND1, ETS2, SLCO2A1, KALRN, SLK, ZFYVE28, MCTP1, FBN1, LHX6, STARD9, RBMS1, LRP5, FOXP1, SPTLC2, RUNDC3B, MRTFB, GGT5, SH3BGRL2, SASH1, AGPAT4, TPM4, AKAP12, ZNF423, NUAK1, PRRG1, OSMR, ZSWIM6, KIFC3, CHN1, EML4, RREB1, STOX2, SH3BP5, CFI, FAR2, DOC2B, NCOA7, COL4A2, SHC1, IKBKB, PTPRB, CACNA1C, PCDH17, VWF, DNM3, BNC2, LMNA, PREX2, SUN1, ROBO1, FGD6, MARK4, ATG7, FAM171A1, PCED1B, SCFD2, VEGFC, AFAP1, ZNF608, IL1R1, LRRC1, ACTN1, LPP, PRICKLE1, NOSTRIN, COL15A1, CELF2, TBCD, OSBPL10, GNAQ, CD109, PTPN5, RALGAPA2, YPEL2, SFMBT2, GNG12, CALCRL, SERPINE1, ZNF385D, GFOD2, PLSCR4, PIK3C2A, CNTNAP3B, NHSL1, ST6GAL1, LIFR, RAB8B, ITPR1, CNN3, IGSF9B, APBB2, ARHGEF3, MYO15B, PTPRG, ANXA1, ZDHHC17, PLAT, NUCB2, RERE, GPC6, TBC1D22A, PDIA5, PRCP, VCAN, WWP1, CEMIP2, TGM2, RHOJ, TSHZ2, LRMDA, UBE2E2, GAB1, MYO1D, CCNL2, SLC38A2, MET, SHB, FNBP1L, PALMD, GOLGA8A, NAV3, FRY, PECAM1, ANKRD28, TFPI, UCK2, SHROOM4, PLCB4, SPSB1, ITGA10, ARHGEF28, SPRY1, SLC2A3, CYTH1, CA8, CMIP, CHD9, ETV6, NAMPT, DIAPH1, ABCB1, MYRIP, TTC7A, KIF13A, KCNIP4, PON2, NDRG1, TMTC2, MYH9, FOS, MARCHF3, IL4R, EIF4G3, POSTN, SNTB2, CHST11, PDE7B, ENTPD1, RAB3C, ADGRL2, OTUD7A, GLIS3, ASPH, ELK3, REV3L, IL33, MBNL2, GNB4, OXR1, NRP2, FMNL2, BBS9, RARB, ZNF521, FLNB, EPHB4, MAN1A1, ADAMTS9, RAI14, RAMP3, PRKAG2, DAPK1, ZNF462, ACKR1, TPO, ZFPM2, PIP4K2A, CADPS2, TGFBR3, IGFBP5, MTHFD1L, CLIP1, PPP2R5A, MLLT3, SESN3, NRIP1, PALM2AKAP2

Column: 41586_2022_5060_MOESM17_ESM.xlsx-Arterial_Endo-gene
Genes (262): ACACB, CFH, DOCK9, PDE4D, MAP4K3, ATP1A1, INSR, GJA5, ARHGEF28, ITSN2, RABGAP1, STK10, MAP4, BACH2, DACH1, MAML3, MYH9, PKN3, CFAP36, RIMKLB, TRAK1, IGFBP3, TMEM165, CNOT6L, RASGRF2, DCLK1, SLC45A4, MAP2, CD34, RAPGEF1, PIK3R3, WDFY3, PTPRB, NUP160, RNF152, MDM4, ADAMTS6, FLNB, MLLT3, EXOC6, LAMA3, TM6SF1, MAST4, MCTP1, BCR, FAM135A, ATP13A3, PLD1, SAMD12, SYNPO, THSD7A, SYNJ2, MPPED2, IFNGR1, AMD1, SPECC1, GALNT18, IFNAR2, ENG, SESTD1, GCNT1, ASRGL1, ABR, HEY1, ID1, GCNT2, ABCC4, VEGFC, PIK3C2B, NUDT4, RFTN1, MECOM, NOD1, RDX, TIMP3, CLMN, CPAMD8, ADAMTS1, ELN, CDK17, HIP1R, A2M, EMP1, TNFRSF1B, PDZD2, VASH1, SEC14L1, TLN2, STX12, NHERF2, CCDC91, AOPEP, KIF13B, ARHGAP4, PCNX1, GIPC2, FUT8, NOTCH4, TTC13, SAT1, NOS1AP, VEGFA, SMAD6, PCSK5, CDK19, IGF1R, UTRN, CXCL12, FES, PTPN14, TSPAN2, HRH1, CAPZA2, HERPUD1, ARGLU1, FBXL7, FGF2, PAPSS2, TBC1D1, CCDC88C, PDE10A, IPO9, PLCB4, PDZRN3, SIDT1, SIPA1L2, PRDM16, TM4SF1, SMIM12, SWAP70, ATP2A3, MET, CD58, CDK14, RALGAPA1, STOM, PREX2, PLPP1, AIF1L, GUCY1A1, PTPRJ, TUSC3, LTBP4, CNKSR3, CTTNBP2NL, TBC1D8, INPP5D, XKR6, ACE, ALPL, PPA1, CAMK1D, FBLN2, RUNDC3B, ANKRD29, EVA1C, CXCL2, UNC5B, CCSER2, CRIM1, PLCB1, ZMIZ2, TANC1, LPCAT2, SRGN, DLL4, RGS3, JAG2, LIMA1, KCNN3, HIP1, RANBP17, WNT2B, AZIN1, CDR2, DTNB, JAM2, ICAM2, RPGR, PREX1, CEP85L, PPARG, ZNF704, FBLN5, TMEM233, FGD4, ADARB1, ARL15, ADIPOR2, DEPTOR, ATP8A1, PODXL, DIAPH2, ADD1, USP54, CRYBG3, ARHGEF2, ATP8B1, COL8A1, CCNY, DHRS3, ITPRID2, EPAS1, PELI1, MYO1E, EXOC2, PPP1R16B, LTBP1, PLXNA2, CDC14B, DHRS7B, SOX5, GARRE1, AQP7, ARMH4, ANGPT2, ABCB9, CTBP2, COBLL1, TMEM63A, NPTN, CCNYL1, SMAD7, BTNL9, NEBL, RNF144B, SNCAIP, PLCG2, SH3PXD2B, PRICKLE2, EEF2K, SGIP1, ERC1, HES4, TMC7, CYTH3, AGTPBP1, SOX13, FAM174B, ABL2, MERTK, TRIM2, PCDH1, CALM2, PPM1D, EFNB2, MRTFB, ACTN4, RAPGEF2, TANC2, SOX6, SEMA3G, RNF220, PDCD4, SYNE2, CPNE5, GATA2, GFOD1, JAG1, PRKX, LMCD1, ULK4

Column: 41586_2022_5060_MOESM17_ESM.xlsx-Endocardial_Endo-gene
Genes (440): PGM5, CCSER1, FNIP2, VIM, SAT1, HSPG2, EVI5, FOXO3, ANXA4, SDCBP, RASSF8, ADIRF, TMEM108, SAMD4A, KIF13B, RORA, SLC38A2, ELN, DOK5, B4GALT1, MBNL1, MATN2, ADAMTSL1, PDLIM1, COL3A1, RHOJ, COL18A1, GPI, TRPM3, OPCML, PGAP1, SLC20A1, SERPINB1, MASP1, BACE2, FAM107B, QTMAN, PBX1, LRIG3, NFATC1, PCED1B, PPARA, SLC25A37, NFATC2, LAMC1, TGFBR3, RBMS3, HIF1A, PARD3, PRICKLE2, CPD, CPEB4, MID1, GALNT10, PDE4D, CHSY1, AKAP13, TPT1, DSTN, ATP10D, BMX, BCAR3, MICU1, MCU, FER, VCAN, TMOD1, ETV6, COL8A1, CAMK2D, GLS, ARHGAP10, GCNT2, ANKRD50, KLHL29, POSTN, ZNF521, BCR, OXR1, CCDC80, PPM1H, ATP8B1, COL23A1, NHSL2, PLA2G5, PDE7B, PHF20, MAOA, HIBCH, MYH11, ARHGAP26, RFTN2, CPQ, BTG2, LMNA, FZD6, NLGN1, TRMT11, MB21D2, KCNT2, TPM4, DGKI, TIAM2, ABI2, KLHDC10, RBMX, THRB, ITPR1, SMAD6, RNF180, EPB41, ARFGEF2, HIPK2, INPP1, ST3GAL1, WWTR1, BMPER, WSB1, BNC2, TGM2, LRIG1, CDKL5, CYP1B1, SPATS2, PITPNC1, SMAD3, SELP, ITGA5, TP53BP1, TSC22D2, SLCO2A1, PLXNA4, SMOC1, REV3L, HIVEP2, PAPSS2, ZEB2, MEIS1, ABHD2, ADGRG6, NFIA, MDFIC, SH3RF1, GNA14, NR4A1, PITPNA, SNED1, ABCC1, MAP3K3, PSME4, MCAM, NAALADL2, ZSWIM5, KLHL4, PTGS1, MTMR2, ITPRID2, FKBP5, KANK1, MTUS2, PDLIM3, CYSTM1, NIBAN1, SH3BP5, DENND1A, PALM, DAP, ACKR3, NHSL1, CACNA2D1, NT5DC1, THSD4, TEAD1, TSPAN5, AGPS, HDGFL3, KLHL13, ROBO1, NAB1, LHFPL2, TTLL5, PRICKLE1, PPP1CB, AMOTL1, NRG1, ARPC2, DYNC1I1, MTUS1, DAPK1, THOC2, EEF1A1, ALDH1A2, MAMDC2, CREB5, CAMK1D, GAS7, WBP1L, SHROOM2, CEMIP2, LEPR, CPEB3, CYP20A1, PDE1A, BMP6, FOS, IRS2, NR2F2, FARP2, WDR37, GATA4, ITGA9, S100A6, FSTL1, SSH1, TMEM132C, NCOA7, MICAL2, SPIRE1, TPST2, VAPA, PLPP3, SPTBN1, LRRK2, IL33, RAP1B, NOSTRIN, LITAF, UNC13C, RGL1, AHI1, EPS8, STAB1, RALGAPA2, CALCRL, NEDD4L, RAPH1, GAB1, CDH11, SCMH1, MEIS2, AAK1, GRAMD1B, ENOSF1, MGP, FN1, CPXM2, HMCN1, LARP1B, MAP3K5, GAB2, PRKCH, GATA6, FRMD4B, FBXO34, CMIP, CD99, NAV3, PELI2, ASAP2, SULF1, CFH, NTN1, ABCA8, ANKRD44, CSTPP1, EPB41L4A, HECTD2, CARMIL1, ITGAV, SLC39A11, ACVR1, ACTN1, ECE1, PTPN1, MKLN1, ATP10A, SRPK2, PTGIS, TFPI, CD9, SLC4A7, RASGEF1B, MSI2, ITGA10, PATJ, DENND5B, PLCE1, SIK3, DAAM1, CELF2, MTERF1, PDE3A, PLA2G4A, RAPGEF5, ANGPTL4, CD55, TNFRSF10B, AOPEP, ITGA8, ALDH2, WLS, PTPN3, NSUN6, DLC1, POR, RBM47, EMCN, SLC22A23, NTN4, LAMB1, PLVAP, CNTNAP3, RAB31, PLCXD3, MAGI2, FBXO38, SERPINB9, PRKCA, CHD2, PLSCR4, ANO6, ABCA1, RAB11FIP3, SORBS1, FOXP2, TNPO1, EXT1, CHD9, FOXO1, SCD5, PDE3B, IL1R1, ATP13A3, FOXP1, NRG3, NDRG1, PRCP, ENOX1, VPS13A, QSOX1, GALNT2, PKHD1L1, NXPE3, NFIC, NAMPT, MYRIP, GMDS, EPB41L4B, SND1, TPK1, GLUD1, MIPOL1, SPOP, SNTB2, C7, PTPN14, NPAS2, IGF2BP2, IRAK3, SRGN, PLA2R1, UTY, VGLL4, LRBA, HMBOX1, INHBA, NPR3, PCDH7, SMG6, HS3ST1, ITSN1, UBE2E2, IL4R, CGNL1, TLE1, PRKAR2B, BCO2, FBN1, NUDT4, LOXL2, ATL2, CRIM1, SIK2, PDK4, PRKAR1B, AGO2, CC2D2B, SRGAP1, ELL2, SNRK, ST3GAL6, KIFC3, SOX5, FLRT2, IL6ST, GLCE, FHIT, FAM13A, BMPR1A, PLD1, DYNC2H1, PDK3, SETBP1, PTPRJ, CHST15, ZMYND8, PCDH15, LAMA4, ART4, B4GALT5, KLHL3, LDB2, KMT2E, TLL1, TIMP1, GUCY1A1, YBX3, SPC25, TNFRSF1A, ST6GAL1, ENTPD1, EBF1, ATG7, GULP1, PRKG1, CREB3L2, SEC31A, ATP1B3, CECR2, FNBP1, ODF2L, SESN3, IMMP2L, NFIB, MTHFD1L, ST3GAL5, ITPR2, SIPA1L1, FOXC1, GRK5

Column: 41586_2022_5060_MOESM17_ESM.xlsx-Lymphatic_Endo-gene
Genes (446): CATSPERB, TBX1, FHIT, NHSL1, NTN1, STK32B, BMP2K, DIPK2B, NT5C2, ARHGAP6, CAMKK2, NID1, TBC1D4, RAPGEF5, PRRC2B, ANKS1A, NFATC1, SVIL, RAB31, FOXO1, STON2, ITSN1, ZFPM2, SRPK2, JARID2, KDM2A, SLC38A1, DNAAF9, CASP8AP2, NARF, STAB2, PTPRE, MYH6, FAM171A1, RHOJ, KLF6, LENG8, DIP2C, CAST, RORA, TLE1, RBMS1, CREB5, MYH10, RTN4, NFKB1, PNISR, KALRN, SULF2, ZEB2, EFEMP1, BIRC6, LAMC1, DENND4A, MACF1, MAGI2, PPP2R5C, IL7, CENPP, WDFY3, PTPN14, FILIP1, PLD1, DDB2, MLXIP, PRKAG2, CDKL1, SMYD2, MAP4K5, UBAP2, BICC1, SH3PXD2A, PPFIBP1, MYO1B, PUM1, UBE2K, SNED1, FMNL2, FN1, USP31, MPP7, RREB1, USP13, ENTREP1, CNST, ABHD17B, CERT1, OSBP2, LAMA4, FAF1, VIM, TMEM255B, SNX2, THSD4, PGM5, TNS3, GAS7, FRMD6, STX8, RELN, SERINC5, PDE7B, AKAP9, ANTXR2, RBM6, MGAT5, ZDHHC14, CHST15, SHC1, BICD1, GLIS3, NFAT5, NFIC, MSRB3, CCAR1, TAOK1, NCOR1, APP, PKHD1L1, FOXP2, LIMS1, OSBPL10, NR2F2, ATP2B1, GPATCH2, EIF4E, IQSEC1, RNF149, DOCK5, RAI14, STAB1, KLC1, L3MBTL4, TGFBR2, FAM222B, ABLIM2, EEIG1, FAM107B, TNRC18, ELN, SEPTIN11, PDE2A, GPM6A, MAPK1, VMP1, COL1A1, ULK4, SASH1, BCL2, GCNT2, MMRN1, HIVEP3, DENND2A, SRSF11, PHLDB2, SLC23A2, MARCHF3, ARID1B, COLEC12, KIAA0232, TRIO, GATAD2B, ATXN3, TANC2, SMYD3, ANGPT2, KCNIP1, ANKRD36, LMNA, DLGAP2, UBE2E2, ST3GAL6, SEMA3D, KLHL4, REEP1, ERICH1, ODF2L, FGD6, CCNL2, DNAJC10, ANKRD6, NINL, PARD6G, CAPZB, ARHGAP23, ANXA2, INPP4B, ARHGAP21, HIP1, HECW2, RBM39, ZSWIM6, PDLIM3, JAK1, LAMB1, LIMK2, NRG3, DOCK8, DYNC1H1, RECK, ADAM10, TBL1XR1, PDE4B, COL3A1, UBE2H, PCCA, AGPAT4, KATNIP, MICAL3, SH3PXD2B, PALLD, PARD3B, SSH2, TRAK1, PRKCA, GNG12, NXN, BDP1, PROX1, CSGALNACT1, RGS12, MYO5C, EFNA5, TSPAN5, ARHGEF12, ABI3BP, RAB11FIP1, ANKRD11, PDE4D, ASXL1, ANKRD36C, ZNF331, BCAR1, PALD1, CEP170, JMJD1C, GPC6, DPYSL3, TGFBR3, VCAN, HNRNPU, CTSB, SSBP3, SDCCAG8, UPF3A, SLC4A7, SH3BP2, SLC9A9, SH3D19, ZNF521, SEMA6A, TRAPPC9, TASOR2, HIF1A, CAMK2D, CHD2, ARRB1, SGIP1, GAB1, MAN1A1, IGFBP7, PLSCR4, NRIP1, TRMT9B, KLHL3, PHYKPL, OAF, EXOC6, NF1, CPLANE1, NPAS3, TRPS1, USP48, NIBAN1, SEMA3A, RPGR, TPCN1, IGF1, UTRN, RASGRP3, PDIA5, ASPH, ASAP1, MAGI1, LRP5, ARID5B, DNAJC11, MEIS2, TNS1, EIF4G3, PLA2G4C, SBF2, VAV3, REV3L, NPEPPS, PRPSAP1, SREK1, SSH1, TSHZ2, PRKG1, LRRFIP1, MTHFD1L, PACSIN2, COL23A1, WDR43, AP2A2, LUC7L3, ENOSF1, CCDC102B, CNTRL, CTDSPL, TLL1, ARHGEF7, ADGRB3, DAPK1, GALNT1, CCL21, SSBP2, NFATC2, YWHAE, TBC1D8, DLG1, NRP2, COL6A3, DNMBP, TANC1, LRRC1, SPECC1L, ATE1, ELK3, DHRSX, AKAP12, OGT, CFAP54, ZFHX3, SMAD1, AFAP1L1, PRRC2C, MICAL2, TSPEAR, SEPTIN9, PARD3, CNKSR3, ITGA9, FRMD4B, CALD1, DST, STOX2, SNTB2, UHRF2, PDPN, PFKFB3, CAMSAP2, BACE2, RFX2, CDC42SE2, ROCK2, KIF26B, CEP85L, GNB1, DAAM1, FNDC3B, GAK, MLLT10, CD99, LYN, RBM25, NCOR2, ACTN1, NBEAL1, SLCO2B1, CERS6, SRRM2, EPS15, NR6A1, SCN9A, SNCAIP, MAP4K4, ADD3, TUBB6, OSBPL9, EML4, PIEZO2, RALGAPA2, TFPI, SAMD4A, CD36, SLC38A2, SRGAP3, MRTFA, PCSK6, ARHGAP17, SRGAP1, BPTF, PRKCZ, ZNF609, CCDC88A, COL5A2, TRIM24, UNC5B, SV2B, ST3GAL1, WWOX, CNTNAP3B, DNAJC5, SNX25, HYCC1, MAML2, CUX1, ELAPOR2, RAF1, SLC22A23, PLCE1, RUNX1, MAP1B, SPSB1, OSBPL2, HIVEP2, PRKAR1B, WASHC4, CELF1, MAP3K1, FAM193A, SIPA1L3, FLT4, PIEZO1, GLS, TC2N, ADAM19, ZMYND8, ATP11A, MRC1, PLCG2, FLRT2, FBN1, KIAA1671, MYO5A, PDE1A, AUTS2, ARID4B, AP3D1, COL1A2, TMCC1, TPM4, RERE, MYO1D

Column: 41586_2022_5060_MOESM16_ESM.xlsx-Sheet1-tf; 41586_2022_5060_MOESM28_ESM.xlsx-Fig_4h-tf
Genes (64): ZNF528, ETV1, HEY2, CREB3, MXI1, RXRG, MAZ, ELK3, SMAD3, RFX7, KLF10, MEIS2, FOSL1, NFATC3, ZSCAN29, NFIA, BCL6, TEAD4, ATF3, KLF6, MAFK, SREBF2, MEF2D, MEF2B, RBPJ, HLF, TFEB, XBP1, ELF3, ESRRB, RFX3, NR3C1, RELB, RORA, KLF5, JDP2, EGR1, NFIB, MAX, NR3C2, KLF2, YY1, GMEB2, IKZF1, TEF, MEOX2, RELA, MAFF, ZNF75D, FOSL2, ZBTB7A, VEZF1, E2F4, HSF1, MLX, NFYC, TBX3, IRF1, FOXH1, PLAGL2, ZNF16, REL, SRF, POU6F1

Column: 41586_2022_5060_MOESM16_ESM.xlsx-Sheet1-gene; 41586_2022_5060_MOESM28_ESM.xlsx-Fig_4h-gene
Genes (1543): PRKACB, LCLAT1, VLDLR, DNAJA4, RRBP1, ATP5PO, EPS8L2, AGAP1, IPO9, RBM25, GRB2, PLPP1, KIFAP3, FMN1, LMBRD1, MAP3K13, RAC1, DTWD2, GNG12, PPFIBP1, TMTC1, HSPA9, SLC44A1, AQP7, FNBP1L, SYNJ2, PERM1, PKP2, ICE2, SERPINB1, ADAM10, HRH1, TSPAN10, SLC39A10, CAT, COL4A1, CRISPLD2, PDE7B, COL1A2, NR3C2, FBXW8, KIF1C, MAN1A1, TMEM182, TUSC3, FAM117B, CTNNA3, ABCC9, ZHX2, RBMS1, EXOC6, EIF5, SSBP2, PPP1R9A, COL6A1, BCAR1, ATP1A3, SRBD1, ABHD2, CRLS1, LIMCH1, GPAT3, ZSWIM6, HFM1, RBM47, MT1E, PHPT1, SLC5A1, P4HB, SRSF5, NUDT4, COX5B, CEP85L, NACC2, IGF1R, IRX3, MAP4K4, ZNF608, IGSF5, ANKRD11, HDAC8, MYOM3, F5, KANK1, HSPB8, MPRIP, POU5F2, IKZF2, JUND, DPF3, ABCD3, ATP1A2, PER1, MAP4K3, SGCD, ATP2C1, CNNM2, BBX, TOGARAM2, MXRA7, KIAA1217, MAPK8IP3, GAB2, EIF3K, VASP, EPHA7, PFKFB2, TCP10L, CXCR6, TBX20, PTPRG, TCF25, CCDC171, MLLT3, MAPK8, SYN1, RRP12, CECR2, PNRC1, HMBOX1, XYLT1, ANTXR2, MAP4, CD109, MEF2A, GBE1, ACTC1, CDKL5, CBFB, TLL1, ANXA11, EPAS1, SPPL2A, ADRA1A, NR2C1, FOCAD, KIF1B, DRC10, CEP192, PARM1, BAZ2B, B4GALT5, GARIN5A, STEAP4, CCDC7, SORBS1, ZMAT1, CACHD1, PAIP2B, PRR16, COQ10A, MTUS1, TPM3, ANKS1A, COLQ, CSGALNACT2, MYOCD, ATP5F1B, PHACTR4, GDAP1L1, PARD3, RBFOX1, BRD10, GAK, CFL2, EIF2AK3, RHEB, PEX7, PPM1K, ZFYVE28, DES, NUAK1, EIF4A2, CSRP3, MCRIP1, DPY19L2, CLCN3, TMEM245, MX2, ANK3, IL1RAP, RRAD, SLC30A10, CATSPERT, PDLIM5, MYO18B, HSPG2, IQGAP1, LRRFIP2, FRK, HSPB3, ANK2, PLCXD3, SUSD4, AUTS2, GK, TACC2, HAT1, PHACTR2, DTWD1, BMP1, LMOD3, MAP2K3, ZNF91, RALGPS2, PHACTR1, HSD11B1, PNISR, TRAPPC3, MEF2D, ASB11, MYOM1, STRIP2, AFG3L2, ATP8A1, KDM4B, PLCL2, NISCH, TIMM8B, ECT2L, TRAK2, PDZD2, PFKP, OSBPL8, NTN4, DLG4, TLN2, ACTB, MIA2, GLI3, LRRC28, GHR, SLC25A36, RHBDL2, ZNF462, DDX17, PTPRK, FNDC3B, EBF1, ADGRL2, SSH1, ATF4, PARVA, RAD9B, RTL9, STK40, CTNNBIP1, STRADB, MAN1C1, ANXA5, TNRC6A, TNRC6B, SLC43A2, STK38L, CYP39A1, ZNF280D, SELENOW, SCN5A, GJA9, EXOC4, SAR1B, CYRIB, OGDH, VSTM4, PABPC1, COL23A1, MYOF, SH3RF1, TNFRSF11B, ZNF721, RBPMS2, MARK3, PLXDC2, EPS15, JAK1, ART3, NEK10, EHBP1, SHTN1, ZNF138, ITGB1, KALRN, TGFBR3, ENTREP1, PPARD, PHLDB1, MYL2, ARMC2, ST6GAL1, ARID5B, GARNL3, MBOAT1, PLEKHA6, IPMK, INSR, PTP4A2, MTFR1, EIF4A1, SLC12A6, KLHL41, GPHN, FLNA, CPT1B, HRH2, MAP3K20, NID2, FMNL2, ZNF638, FRMD4B, GALNT16, MT1X, MSN, GAPDH, THBS1, KCNQ1, ANO5, PBX3, FRS2, SLC60A2, NID1, TIGD5, HADHA, PRKCE, ZNF141, PALM2AKAP2, SAMD5, ANXA2, DIXDC1, ADAM23, ABLIM1, RAB10, TNIK, NEBL, FN1, UBAP1, VEGFA, CPNE5, DMPK, PANK1, NAV1, MYO9B, FBXL17, RPUSD4, FER, SLC9A5, HSP90B1, ARIH2, POPDC2, FGF1, DTNA, FOXK2, CEP350, OTUD7A, C1QTNF1, COL6A3, GRXCR2, ATP5MC1, PCBP3, PXYLP1, UGP2, MCEE, CTBP2, ZNF148, KLF6, NDUFAB1, CPEB3, TEAD4, TMEM167A, SLC25A46, GATAD2B, COL21A1, MYL12A, MACF1, RBFOX2, CAMK2B, LRRTM3, USH2A, USP2, CUX1, CERK, ABCA1, PRRC2B, CDH13, LPGAT1, LYPLAL1, MYOM2, CNTNAP3B, RAP2C, UPP1, CCDC91, PDE4A, FOS, ARMH3, S100A6, RASGRP3, SUGCT, PLEKHA5, ETV6, STIM1, SPPL2B, NKAIN2, SLC7A6OS, ARHGAP35, TMEM178B, BLOC1S1, SLC6A6, SEC16B, RPGR, SLC38A2, KLKB1, FAM13A, NFIC, VCP, PDE7A, AK9, DGLUCY, PTPRM, FOXO3, PTPN4, ADGRA3, RAPH1, GDAP1, PHF20, GADD45B, NHLRC2, RRAS2, CDC14B, SDCBP, ZDHHC14, TRIM63, FRMD5, DENND4A, STRN, STAU2, PPP2R3A, PBX1, PIGN, STK17A, GLCCI1, SRPK2, DOP1A, FARP1, TGM2, COL4A6, ADPRHL1, ACTN1, PXDNL, NCALD, IRS1, GAS2, STX16, TRIO, EDA, CKAP4, FHOD3, LDHA, ADAM32, B2M, ERCC8, OPHN1, MAOA, NPPB, RNF122, CIRBP, C12orf75, TENM2, VCAN, B3GALNT1, FTH1, QTMAN, DPH6, TRMT11, ACYP2, ATP6V1F, DSTN, NAMPT, MIDN, AR, RUNX1T1, LAMA4, BMPR1A, ACACB, SATB1, TUBB6, SLC22A15, ATG10, NNMT, CNN1, BTRC, FGF7, ATF3, RHOT2, VWC2, ERO1A, HERPUD1, TBC1D4, WNK2, SAT1, GNPTAB, XIRP2, PNPLA7, UQCRH, RYR2, AKAP1, RHOT1, ACTN4, PCNT, NEK7, PTK2, HP1BP3, LDB2, BABAM2, CMYA5, CBLB, HHAT, BTG2, MFN2, F13A1, PTPN14, MRTFB, WDPCP, PRELID2, FAM43A, TSC22D2, APLP2, CCDC141, GRIP2, RRAGC, FBXL7, PDE3B, IER3, RPA3, LMOD2, XPO1, PRDX1, HOOK2, RHOB, NKIRAS1, LIN7A, HAUS1, CCPG1, ATP2B4, ATOSA, TAF7, PPP1R3C, MAP1B, NAALADL2, ESRRG, LPL, PLCB4, LIMS1, GFOD1, KLF7, BCL6, ALPK2, HSPA1A, PYGB, CRIM1, MAOB, OSMR, MCCC2, PCCA, TECRL, TNFRSF19, SPIDR, CADM1, HIF3A, MET, ABHD3, VPS13A, PSAP, RSRC2, A2M, FRMPD1, EXT1, CD36, KCTD1, CEP95, SETD4, PITPNC1, MEP1B, CBR4, SERPINE1, HIBADH, NCOA2, HOMER1, GRIK2, KCNN2, ARHGAP31, RBM3, PIK3R1, STXBP6, GAB1, CITED2, NINJ2, ACTN2, BCAR3, ABRA, COL19A1, FTL, ZFYVE9, HSPB7, REPS1, CEP85, VPS29, NMRK2, TRAPPC9, TNNT2, PTPRE, COX7A1, HADHB, BLID, ACTG1, KIF26B, CRYZL1, GOLIM4, PLAG1, SLC4A3, ATCAY, CORIN, NPPA, C3orf52, PPP2R3C, SYT2, ZNF704, ZFPM2, EEA1, UBC, MAML3, VPS13D, SLCO5A1, LRRC52, GAS7, CSDC2, RANGAP1, TSACC, DYSF, TENT5A, RAB11FIP3, FHL1, RCAN2, ABLIM2, RUSC2, CACNB2, SPAG9, TRIM55, LPIN1, PICALM, UBR4, TMEM38B, ZNF438, DCBLD2, ZNF780B, SYN3, SPEG, NUMB, RCOR3, TBC1D19, FAM81A, TMEM161B, NIPA2, PLEC, HIPK3, PRKG1, FBXL4, FUS, LRRC8B, JUP, SLC7A8, CERS6, DAAM1, DNAJC19, SLF1, ANKRD28, UNK, MCU, CTIF, USO1, FAU, NEK1, RAF1, USP47, MPP3, TYW1, PCBP1, SPARCL1, MB, SGPP2, SLC4A4, XPR1, PCM1, UBR3, TMEM168, RIN2, PDLIM1, C8orf48, ASCC2, TPM2, CDH2, PALMD, INTU, KCNJ15, COBL, METTL26, PHKB, AZIN1, SEL1L2, FLRT1, CHRM2, TEP1, NR4A3, ATP1B1, SLC7A6, RAD52, ST7, SMC5, WNT9A, RNF217, ANKAR, PARD3B, RNF180, ANKRD13A, CNOT8, FBXO40, FNIP2, SCAPER, LRRC39, PER2, TDRD3, TMEM71, KLHL13, ZBED5, CBS, BRD4, RALGAPA2, PPP3CA, NOS1AP, NMRAL1, PDSS2, ENOSF1, ADRB1, RAPGEF2, IRAK1BP1, SYNDIG1, GOLGA8A, IPO7, GSE1, MICAL3, CDK18, DCN, CYB5R1, FAM227B, DNAAF3, TTLL11, CRADD, XIRP1, TBXAS1, ANGPT1, GPD1L, EEF1A2, SND1, ATF7IP, KANTR, CTNNA1, USP6NL, ZNF106, COMMD10, ACSBG2, KIF13A, LRMDA, WSB1, YWHAG, DYNC1H1, SERF2, BCL2, YBX3, PLD1, FAM20C, COX6B1, CAV2, CYFIP2, YAP1, AGTPBP1, CALD1, NCDN, GJC1, AKAP6, SCP2, TCEA3, ECHDC2, MLXIP, ADCY5, UACA, ARHGEF10L, SBNO2, SOBP, PLIN2, TRPC1, REDIC1, NR4A1, DRC8, DCUN1D2, SRSF2, CD151, SYNPO2L, SNRPN, BEND5, ATP5F1D, ERBIN, ZC3H6, SLIT3, SPATA6, ZBTB16, MLLT11, CCBE1, MTAP, SLC25A27, EPN2, ITGB5, FYB2, SH3GL2, ASPH, PTPN1, RTN4, GNB1, MAST2, DGKD, DGKH, GRK3, FOXH1, TMLHE, OSBPL3, PDGFC, PDE10A, MAN1A2, C2CD5, MFGE8, SPHKAP, OBSCN, SNTA1, FITM2, CHCT1, LIPT2, RNF207, GRM1, STK39, SMYD4, CTNS, LDB3, SLC41A1, TUBB4B, MYO1C, MAT2A, PSMD8, ATP13A3, ZNF680, CLGN, SORBS2, ASAH1, SIRAL1, NRXN3, ATP8B1, MKLN1, ZFP36, ARHGEF12, COX7B, RASD1, TASP1, STRBP, BMX, HDAC7, NAV3, HSP90AB1, ARFGAP2, SLC1A3, TRABD2A, FYTTD1, LRRN1, TRA2B, RNF216, RNF170, NFE2L1, RAB31, EIF1, ACSL4, RBM20, MICU3, GTF2IRD1, CADPS, FLNB, EMC8, AHNAK, NT5DC1, SLC2A12, NFKBIA, PCGF5, GRK5, PELI1, GSTP1, RILPL1, RNF150, VSIG10, KLHL31, MYO18A, NDUFA5, PROSER3, GRAMD4, UTRN, NALCN, THSD4, FABP3, NIN, DOCK5, RFC3, MBTPS1, REEP1, ANO6, CCSER1, CACNA2D3, USP31, PDCD4, WWP1, ATXN1, ATAD2, MPDZ, RGS6, KCNS2, CTDSPL, MXI1, HERC6, SPMIP1, FHIT, PATJ, TENT2, YWHAE, SHPRH, LRRC8D, LATS2, CAMSAP2, WASF2, TP53TG5, GRM8, TFDP2, IP6K3, PNCK, RAP1B, ZNF189, MAB21L2, C4orf46, HSF1, PALLD, EPM2AIP1, TPGS2, MYL7, DOCK3, FOXK1, FSTL1, ECHDC3, PPP1R12B, HIVEP3, HSDL2, CALU, PLEKHO1, RTN3, CAPZB, PABIR2, KDM4C, CHST9, BCAS3, MSRB3, EXOG, ADGRD1, FLNC, LRRC7, TNFRSF12A, LTBP1, PRKN, GRB10, PTPRJ, NBAS, RAB28, LARGE1, CAP2, GADD45G, RETREG1, TANC1, NEO1, STX18, CLASP2, CES2, SPIN1, VEZT, NCEH1, MYOZ2, SVIL, PPM1L, BAG5, KIF21A, NHSL1, AKAP9, BAZ1A, MLIP, YWHAQ, ACTR3B, POR, MCC, CGNL1, SGIP1, SLC8A1, SGCG, PIM3, OSBPL9, HAND2, GABARAPL1, RANBP17, COBLL1, GATAD2A, ACTA1, RGS3, PLEKHA2, ATP5MJ, SYNJ1, HEG1, RALYL, WWOX, CMSS1, C5AR1, LDHB, LUZP1, PLEKHA7, ST3GAL2, MAP2K1, GIN1, NEDD4L, ME3, DAPK3, FTO, EYA1, RAPGEF1, B3GLCT, DLGAP4, MBNL1, LRRTM4, FGD4, EIF4G2, DOK7, MYBPC3, SRL, LRRC1, EPM2A, TANGO2, PPP1R14C, BCKDHB, MYO1D, RAB11B, MT2A, TRIQK, CHCHD10, SLC25A4, ACOT9, GABPB2, TMEM65, RNLS, LRRFIP1, MROH7, CLASP1, KCNMB2, CKM, PLXNA4, AKAP13, PCDHGA6, RABGEF1, PTBP3, MAPK4, FAM13B, AKAP8, MYH9, OTUD1, CHP1, ASXL3, HOPX, BNC2, EIF1B, PLIN5, NFXL1, DCLK2, SCGB2B2, TMEM165, VCL, IER5, SRGAP1, FSTL3, GMPR, UBAC1, TAOK1, PRICKLE1, PDE1A, PACRG, CRK, WIPI1, TAPT1, NIPSNAP2, PCMTD1, NPAS2, TMEM67, SLC9C1, ITGA9, PPP1R13B, NBN, PTPN3, MED15, GSAP, CLK1, CYCS, MPPED2, LENG8, IRS2, PDE1C, ACTR3, CRYM, PHLDB2, PLPP3, SCAF11, LUC7L3, ASB2, SGMS2, GALNT17, TTN, HSPA5, USP53, BCL7A, DENND1B, NUBPL, RHOA, MAPKAPK2, SCPEP1, KCP, PIP5K1B, CDK14, CTSD, EHBP1L1, DUSP1, PDE8A, CACNA1D, FHIP1A, WBP4, HSPE1, TSPAN9, SMARCA4, MBD6, INPP1, EGLN3, IRF2BP2, MSI2, CAB39L, BBS9, TUBE1, CYFIP1, CRNKL1, SUSD1, ELL2, FEM1B, HOGA1, TDG, SRSF3, CEMIP2, DYRK3, MYH7, C4orf33, VWF, PLEKHA1, KBTBD12, OSBPL6, COL6A2, TMEM164, DDX24, KIF18A, CEP83, TSPYL4, PGAM2, FBN1, ARHGAP23, GLMN, SH3RF2, SDK1, SLC30A9, SLC25A3, PPP2R5C, AFF3, ATP5MG, SPMIP2, FAM50A, CARS1, LMNA, CTNNB1, C6, KLHL32, SMARCA2, PDE3A, MGP, SFMBT2, RUBCN, CDK6, RFX7, WDR20, PTPDC1, RPA1, UST, BANP, NEGR1, MFSD11, CHST7, GSK3B, HSD17B4, RND3, ANKRD9, PPARGC1B, NOAZFP, TMEM131, CTTN, TNRC18, RUFY3, ARID1A, TPM1, ZFAND3, ANKRD2, ADHFE1, AIG1, SNX13, SPEN, FN3K, SPTB, MTUS2, CYC1, MAML2, CACNA1C, DYNLT1, CTSB, A4GALT, LIN9, PER3, PHKA2, STX12, MYPN, BNIP3L, TBL1XR1, ORC4, SMG1, DIAPH1, MDN1, NXN, DLG2, KCNIP2, COL4A2, MLYCD, HRC, CPED1, DISC1, TMEM179, PVR, MYL6, ABTB2, PPP1R1C, AP1S2, CDHR3, AK1, SORT1, PTRH2, C6orf62, MGAT4B, FAM110B, NMD3, MYLK3, BAG3, TOB1, DCP1B, TNS1, NCAM1, PIAS1, MAST4, LRIG1, STAT3, SMIM19, PDE11A, ANKH, CKB, PACS1, PPP1R42, ZNF586, RBPMS, LNPK, SIK3, TMEM186, ZNF254, EFCAB5, RHOBTB2, TRMT9B, CRIP2, E2F3, UNC5CL, CHN1, CLEC2D, KIDINS220, TXNDC9, ROR1, CHN2, NTN1, MTSS1, NRG2, ARHGAP5, PHKG1, FHL2, C11orf58, VDAC3, CDCA7L, AHDC1, UBASH3B, GJB7, CSNK1A1, USP45, GPA33, ICA1, CDK8, PTH1R, ATP9B, KCNJ2, TNNT1, TNNI3, FAM177A1, ACOT11, RAP1GAP2, ACSS1, SIPA1L2, ACSL3, SLC38A1, ABCC3, PEAK1, SIK2, KLRD1, VPS8, DNAJC5, ARFGAP3, UQCR10, KLHL28, SLC39A14, SLC7A1, ALPK3, ENAH, ZFP36L1, LDLRAD4, FSD2, PDLIM3, TNC, CAPN7, GYS1, ARHGAP21, HADH, ORC2, NFIB, ELF3, PLCE1, LDLR, IQCJ-SCHIP1, ADCY9, PLCG2, CD63, JARID2, SLC16A7, TUT4, CCNL1, UQCRFS1, PPP1R3A, SMYD3, NRF1, VPS13B, PDLIM7, ZNF208, FADS3, TRPM7, RGL1, ST3GAL4, TXLNB, TXNL1, NEB, FNIP1, CEP112, FNDC3A, GLIPR1L1, XPO4, BKGD, TRDN, SLC27A6, GRAMD1B, JPH2, MITF, EPB41L4B, WEE1, C11orf52, COX6A2, KLF12, CSNK1D, TTC17, UMAD1, CDIN1, TMEM135, DNM2, MAP3K5, PACSIN2, VDAC2, NAV2, PPA2, MNAT1, EFTUD2, PTMA, GXYLT2, CELF2, CDC42BPA, RGN, RBM24, PGP, INPP5A, PUM3, PITPNB, MYH7B, RORA, CD44, DERA, CFD, FIGN, NT5C2, HMG20A, TNNI3K, DGKG, RDH5, FGFR1, TTC28, ZMYND8, PRKAR1A, ITPRIP, FGGY, ZNF682, DNAI1, TESC, LOXL4, ZMIZ1, RAB14, EFNA5, ESRRA, NRAP, MIPOL1, COX5A, STK38, TNRC6C, NKX2-5, ZNF521, CDKAL1, ERAL1, TXNRD1, FANCC, ITGA5, HTR4, MCL1, SLC2A13, DAPK2, RHOBTB1, TAS2R10, EPHX2, PRDM5, ACAT1, CAV1, TGFB2, PLCB1, MYH6, LMO7, AGO2, PHF3, GRB14, PSD3, FBXO32, CSRNP3, PPP1R15A, GPR22, RARB, LARP6, PTPRB, EPHB1, IDH2, FILIP1L, IFRD1, GREB1, C1orf21, RIPOR3, NLGN1, MROH1, PLOD2, EXOC6B, PKM, NIPAL4, NAP1L1, ZC3H12C, CHST3, TCAP, CSGALNACT1, EIF3A, ATP11A, SYNPO2, EPS15L1, ZBTB38, RAMP1, CHPT1, CACNA2D1, CLIC4, CYP2J2, FERMT2, PTGDS, MEIS2, GPATCH2, JUNB, IKBKB, KANK2, MANBA, TXNIP, HSPB1, NFIA, NBEA, PHTF2, TRAFD1, FGF12, SMYD2, CHMP4B, SPTLC3, BSG, HNRNPDL, ANKRD1, DZIP3, KLHL24, DENND2C, HIVEP2, EGFL7, HDAC9, STK33, SESN1, TGFBR2
